Source: Rummagene, which extracts columns of genes from supplementary tables. Genes are given as human symbols even where the study used another organism, and not in the table's order.

Genes (19): BBS9 C12orf57 C2 C3 C4A C5 C6 C7 C9 CD82 CKLF MIEN1 NUCLEOLIN PLAC8 POLR3F POLR3G POLR3H SUPT20H TBL1XR1
Column: Table_1.xlsx-chicken-No

Paper: PMC10791927
